Gene lists read by software from the paper's tables and supplementary files (Rummagene). Names were converted to human gene symbols, whatever the organism studied; row order is not kept.

Genes (6): MYH1 MYH15 MYH16 MYH3 MYH6 MYH7
Column: pnas.2322726121.sapp.pdf-0-Unnamed_2; pnas.2322726121.sapp.pdf-0-Unnamed_3

Genes (38): AAMP AARS1 ABCC2 ABCD2 ABCE1 ABCG1 ABHD12B ABHD2 ABRACL ACAA2 ACE ACSL3 ACSS3 ACTA1 ACTL8 ACTR2 ACTR3 ACYP1 ADAMTS3 ADAMTS4 ADAMTS8 ADCK2 ADGRG6 ADPRHL1 ADRB1 AFAP1L2 AGPAT1 AHCYL1 AHSA1 AIF1L AIFM1 AK9 AKAP3 AKAP7 AKAP8 ALDH1A3 ALKBH8 AMFR
Column: pnas.2322726121.sapp.pdf-6-AADAT

Genes (44): ANAPC1 ANAPC15 ANGPTL6 ANKRD1 ANKRD23 ANO2 ANXA1 ANXA5 AP1M1 AP3B2 AREL1 ARF4 ARGLU1 ARID1B ARID5B ARL3 ARPC5 ARR3 ARSI ASAP3 ASB2 ASB5 ASCC3 ASPHD2 ASXL1 ATAD1 ATAD3A ATG14 ATP1B1 ATP2A1 ATP2A2 ATP6AP2 ATP6V1F B3GNT9 B4GALT1 BABAM1 BBS2 BCAS3 BCHE BCORL1 BHLHE40 BLOC1S1 BMP1 BMP15
Column: pnas.2322726121.sapp.pdf-7-AMOTL2

Genes (44): BUD13 CACNA2D3 CALR CALU CAMK2G CARD11 CASC3 CASP14 CAT CBX8 CC2D1B CCAR2 CCDC149 CCDC174 CCDC82 CCDC97 CCN1 CCNJ CCNT2 CD248 CD320 CDC23 CDC42SE1 CDK18 CDKL1 CDKN1C CEL CFAP100 CGRRF1 CHCHD5 CHKA CHP1 CHST14 CIB1 CISH CITED2 CKAP4 CLDN5 CLEC3B CLMP CLN5 CLPB CLTC POPDC1
Column: pnas.2322726121.sapp.pdf-8-BNIP3

Genes (38): CMAS CMPK2 CMTM8 CNEP1R1 CNIH1 CNIH4 CNP CNRIP1 COL1A1 COL3A1 COL6A1 COL6A2 COLEC12 COMMD5 COMP COPB2 COPZ1 CORO2A COTL1 CPSF2 CPTP CPXM2 CRABP2 CRBN CREB3L2 CREBBP CRELD2 CROT CRY2 CSPG4 CSTF3 CTDSP1 CTH CTNND2 CTR9 CTSB CTSK CXXC4
Column: pnas.2322726121.sapp.pdf-9-CLUH

Genes (44): DACH1 DAD1 DAPL1 DAZAP2 DBNDD2 DCTPP1 DDHD1 DDX21 DDX27 DEDD DEGS1 DEK DERL2 DESI1 DHFR DHRS11 DHRS7 DHX57 DIAPH1 DISP3 DLG5 DLL3 DNAJB11 DNAJC11 DNAJC30 DNM1L DPH2 DRG1 DTX4 DYNC2LI1 DYNLL1 DYRK1B EAF1 EDEM1 EEA1 EEF1A1 EEF1A2 EEF1B2 EEPD1 EFCAB5 EFHB EGF EGFL8 RIGI
Column: pnas.2322726121.sapp.pdf-10-CYREN

Genes (44): ATOSA EIF4A1 ELAC2 ELOVL5 ELOVL6 EMILIN2 EMP3 ENG ENPP3 ENTPD5 EP300 EP400 EPC2 EPG5 ERAL1 ERAP1 ERICH6 ERO1B ERP29 ERP44 ESRRA ESS2 ETNK1 ETV5 ETV7 F2RL1 FADS6 FAHD1 FAM110A FAM114A1 FAM131C FAM167B FAM174B FAM180B FAM76A FANCG FASTKD2 FBN2 FBXL22 FBXL3 FBXO32 FBXO40 FCHO1 TSLIG3C
Column: pnas.2322726121.sapp.pdf-11-EIF1

Genes (44): FIBIN FICD FIG4 FIP1L1 FITM2 FLT1 FMO3 FNBP4 FNTA FRAS1 FRMD3 FTSJ1 FUCA2 FXR2 G0S2 G3BP2 G6PD GABPA GADD45A GALNT14 GALNT2 GAS6 GASK1B GDPGP1 GEMIN6 GFM1 GIGYF1 GIGYF2 GJC1 GKAP1 GLDC GLP2R GMIP GNL2 GNL3 GNPNAT1 GOLT1B GOT1 GPR137 GPR146 GPR153 GPR22 GPR61 GPT2
Column: pnas.2322726121.sapp.pdf-12-FGF14

Genes (44): GPX8 GRAP GRIP1 GRK6 GRSF1 GSE1 GTPBP1 GTPBP4 GUSB GXYLT2 HACD3 HAGHL HASPIN HBEGF HDAC9 HDHD5 HELZ2 HGFAC HIRIP3 HMGB1 HMGN2 HMGN3 HOOK3 HSP90AB1 HSP90B1 HSPA5 HSPB3 HSPD1 HSPH1 HYOU1 IARS1 IBTK IDH1 IFFO1 IGFBP4 IGSF10 IL17D IL4R ILF2 IMP4 ING3 INHA INSRR IP6K2
Column: pnas.2322726121.sapp.pdf-13-GPX7

Genes (44): IQCE IRAK2 IRF2BP1 IRF2BPL IRS1 IRS2 IRX5 ISCA1 ISCU ISG15 ITGA11 ITGA8 ITGB5 ITPR3 IVNS1ABP JADE1 JARID2 JPT1 JUN KAT2A KAT2B KAT6A KAT7 KCNJ11 KCNJ12 KCNJ14 KCNJ8 KCNQ4 KCTD10 KDELR3 KDM6B KIT KLF11 KLF6 KLF9 KLHL17 KLHL25 KNTC1 KREMEN2 LAMB4 LANCL2 LDB2 LDHB NHSL3
Column: pnas.2322726121.sapp.pdf-14-IQCC

Genes (44): LGALS1 LIMA1 LIMD2 LMAN1 LMBRD2 LMOD2 LRIG3 LRPPRC LRRC14B LRRC2 LRRC42 LRRC47 LSM1 LTBP3 LYRM1 MAD2L2 MAFG MAGIX MAL2 MAML3 MANF MAP1LC3A MARK2 MARVELD1 MAT2B MCRIP2 MDGA1 MEIKIN MEPCE MFAP5 MFSD1 MFSD2B MGLL MGMT MGST1 MKNK2 MLEC MLYCD MMP2 MMS19 MNT MOV10L1 MPC2 MPI
Column: pnas.2322726121.sapp.pdf-15-LENG1

Genes (44): MPP7 MRPL22 MRPL34 MRPL44 MSL1 MSN MSRB1 MTARC2 MTFR1 MTHFD1L MTHFR MUSK MXD1 MYBPC1 MYBPC2 MYH1 MYL2 MYLIP MYOZ2 MYT1 N4BP2L1 NAA10 NARS1 NAT14 NATD1 NCEH1 NDUFAF1 NDUFAF4 NECTIN2 NETO2 NFE2L1 NFU1 NGDN NIFK NIPA1 NNT NPY NR1D1 NR1D2 NR2F1 NRBF2 NRL NRTN NSRP1
Column: pnas.2322726121.sapp.pdf-16-MPND

Genes (44): NUCB2 NUDT15 NUP93 OGA OSBPL6 OSGIN1 OSTC OTUD7A OXNAD1 P2RY6 P3H1 PAK5 PANX1 PAQR6 PCDH20 PCF11 PCGF3 PCMTD1 PCMTD2 PCSK2 PDCL PDE6D PDGFRB PDIA3 PDIA4 PDIA6 PDLIM7 PDPK1 PDZD11 PEA15 PELO PGAM1 PGM2 PHACTR4 PHB1 PHIP PHKA2 PHKG2 PHYHIPL PID1 PIGF PIGT PIH1D2 PIM1
Column: pnas.2322726121.sapp.pdf-17-NT5DC2

Genes (44): PINX1 PIP4K2C PITHD1 PKIA PKIG PKP2 PLA2G6 PLA2R1 PLEKHG2 PLK2 PLK3 PLPP7 PLXDC1 PNP PNPLA6 PNPO PNPT1 PNRC1 PODNL1 POLG2 POLR1A POMT2 PPIA PPIB PPP1R12B PPP1R37 PPRC1 PRDX4 PREB PRELID1 PRELID3B PRICKLE2 PRRT1B PRSS12 PRTG PRX PSMA7 PSMB1 PSMD13 PSMD14 PTGDR PTGES2 PTGIS PTH1R
Column: pnas.2322726121.sapp.pdf-18-PIM3

Genes (44): QPRT R3HCC1L R3HDM4 RAB11A RAB1A RAB22A RAB5IF RALGAPB RAMAC RAP2A RARS1 RASIP1 RBM15B RBM20 RBM24 RBP5 RBPMS RCN3 RERE RFK RFX2 RGMA RGS5 RHOA RHOJ RHPN1 RIC3 RIPOR1 RNF144A RNF207 RNF213 RNF44 ROBO1 ROBO3 RPN1 RPRM RPS6KA6 RSAD2 RUSC1 RYBP S100A11 S100A13 SACS SALL2
Column: pnas.2322726121.sapp.pdf-19-QPCTL

Genes (43): SCARA3 SCIN SCNN1D SDC3 SDF2L1 SDHAF3 SDK1 SEC22C SEC24D SELENOH SELENOI SELENOO SEMA3G SEMA6B SERP1 SF3B1 SFRP2 SH3BGRL3 SHC2 SHC4 SHISA2 SHISA5 SHMT1 SIKE1 SLC1A4 SLC1A5 SLC25A10 SLC25A16 SLC25A17 SLC25A20 SLC25A28 SLC2A6 SLC30A5 SLC30A7 SLC33A1 SLC35B1 SLC35F2 SLC43A2 SLC44A4 SLC5A3 SLC67A1 SLC7A4 SLC7A5
Column: pnas.2322726121.sapp.pdf-20-SAR1A

Genes (44): SMAD6 SMARCA4 SMARCD2 SMIM13 SMOX SMPD1 SNAI3 SNAPC2 SNRNP40 SNRPD1 SNU13 SNX12 SNX33 SOCS1 SOX7 SOX9 SPATA24 SPATA25 SPATA4 SPCS1 SPCS3 SPEN SPOCK3 SPRY4 SQSTM1 SRA1 SRM SRP14 SRRD SRRM2 SSH2 SSTR1 ST8SIA2 STARD4 STEAP2 STIM2 STX5 STYXL2 SULF1 SUN2 SUPT6H SURF4 SUSD4 SYAP1
Column: pnas.2322726121.sapp.pdf-21-SLC9A3R1

Genes (44): SLC38A12 SYNC SYNPO2 TAF4 TAGLN2 TANC1 TAP1 TAPBP TARS1 TBC1D17 TBCEL TBL1X TBL2 TCAP TCN2 TEK TEN1 TEX14 TFCP2 TFR2 TFRC THAP8 THBS2 THBS3 TIMM17A TIMM44 TIMM8A TIMP1 TKT TM9SF4 TMA16 TMBIM4 TMED9 TMEM119 TMEM120B TMEM126A TMEM161B TMEM184C TMEM204 TMEM256 TMEM33 TMEM41A TMEM53 TMEM88
Column: pnas.2322726121.sapp.pdf-22-SYF2

Genes (44): TNFAIP6 TNFSF10 TNNC2 TNNI2 TNNT3 TNXB TOMM22 TOMM34 TOR3A TP53 TRAM1 TRIB3 TRIP11 TRMT61A TRPT1 TSPAN2 TSPAN6 TTC32 TTC8 TTLL7 TTYH3 TUBB TUBB3 TWF1 TXLNB TXNIP UBA6 UBALD2 UBE2F UBE2N UBE4B UBFD1 UBL7 UFL1 UPF1 UPF3B URB1 USF2 USF3 USP14 UTP11 UTP20 UTP4 VAMP3
Column: pnas.2322726121.sapp.pdf-23-TMX2

Genes (35): NOAZFP VCAM1 VCP VEGFC VOPP1 VPS45 VPS51 VSTM5 WARS1 WAS WDCP WDR1 WDR48 WDR59 WEE2 WIPI2 XAF1 XBP1 XDH YIPF5 YKT6 YWHAG ZBTB44 ZC2HC1A ZC3H4 ZC4H2 ZDHHC13 ZFHX2 ZHX2 ZMPSTE24 ZNF385D ZNF507 ZNF592 ZNF593 ZNF598
Column: pnas.2322726121.sapp.pdf-24-VARS1

Genes (38): ABCG1 AKAP7 AKAP8 AMOTL2 ANKRD1 ARID5B ASB5 B4GALT1 BCAS3 BCORL1 BLOC1S1 CCDC82 CCDC97 CCNJ CEL CHKA CNRIP1 CPXM2 CRY2 CSTF3 DAPL1 DDX27 DEDD EEF1A2 EEPD1 EP300 ERAL1 ETV5 FBXO32 FCHO1 FNTA FRAS1 GADD45A GNL2 GPR146 GPR22 GRAP GRIP1
Column: pnas.2322726121.sapp.pdf-30-ABCD2

Genes (44): HDAC9 HMGN2 IL17D IRF2BPL JADE1 KAT6A KCNJ11 KCNJ14 KLF11 KLF6 LAMB4 LMOD2 LRRC14B LRRC47 MAML3 MAP1LC3A MDGA1 MEPCE MNT MXD1 MYBPC2 MYH1 MYOZ2 NATD1 NFE2L1 NR1D2 NT5DC2 OSBPL6 PDPK1 PINX1 PKIA PLA2G6 PTH1R RERE RGMA RNF207 RNF44 ROBO1 ROBO3 RUSC1 SCARA3 SHISA2 SLC43A2 SLC44A4
Column: pnas.2322726121.sapp.pdf-31-GUSB

Genes (44): ABHD2 ACE ACTL8 ADAMTS4 ADCK2 AHCYL1 ANAPC1 ANGPTL6 ANXA1 AP3B2 ARPC5 ASCC3 BCHE CC2D1B CIB1 CLEC3B CLN5 CNEP1R1 CNIH1 NOAZFP POPDC1 SOX9 SPOCK3 SPRY4 SQSTM1 STARD4 SULF1 SUN2 SYAP1 TBL1X TCAP TEX14 THAP8 TMEM184C TNNI2 TNNT3 USF2 VEGFC WIPI2 ZC3H4 ZNF385D ZNF507 ZNF592 ZNF593
Column: pnas.2322726121.sapp.pdf-32-SLC7A4

Genes (44): COL3A1 COPZ1 CORO2A CRABP2 CREB3L2 CSPG4 DDHD1 DHRS7 DNAJB11 EEA1 ELOVL5 ELOVL6 ENTPD5 FADS6 FAM167B FANCG FIBIN FIG4 FLT1 FMO3 G3BP2 G6PD GALNT2 GFM1 GJC1 GOT1 GPR61 GTPBP1 HAGHL HOOK3 HSPH1 IBTK ISG15 LDB2 LDHB LMBRD2 MARVELD1 MOV10L1 MPC2 MRPL22 MTFR1 NAT14 NDUFAF4 NIPA1
Column: pnas.2322726121.sapp.pdf-33-CNIH4

Genes (43): NUDT15 OSTC P3H1 PCSK2 PDIA3 PELO PGM2 PIGF PIGT PLEKHG2 PNPLA6 POMT2 PPP1R12B PRDX4 PREB PRELID1 PRX PTGDR RNF144A RSAD2 S100A13 SCIN SERP1 SLC1A4 SLC25A20 SRA1 SRM SSH2 STEAP2 SURF4 SYNPO2 TAGLN2 TAPBP TEK TFRC THBS2 TIMP1 TM9SF4 TMA16 TMEM120B TMEM33 TMEM41A TNXB
Column: pnas.2322726121.sapp.pdf-34-NNT

Paper: PMC11388396
